Source: Rummagene, which extracts columns of genes from supplementary tables. Genes are given as human symbols even where the study used another organism, and not in the table's order.

Genes (47): ATM, ATP23, BTG2, CCNH, CIDEA, CIDEB, DDB1, DDIT3, DMC1, ERCC4, ERCC8, GADD45A, GADD45G, GTF2H2, GTSE1, HUS1, INPPL1, IP6K3, LIG1, LIG3, MAP2K6, MAPK12, MRE11, N4BP2, NTHL1, PCBP4, PMS1, PNKP, PPP1R15A, PRKDC, RAD17, RAD21, RAD23A, RAD51, RAD51B, RAD51D, RAD52, RAD54L, RAD9A, REV1, TP53, TREX1, TREX2, UNG, XRCC2, XRCC3, XRCC4
Column: 1471-2407-10-71.nxml--Symbol
Caption: Using stringent criteria for array analysis (≥**2**)  Gene expression changes in HeLaNR and HeLaXR cell lines (≥2-fold)ATMBTG2CIDEACIDEBCKN1DDB1DMC1ERCC4GADD45GGTF2H2GTSE1HUS1IHPK3INPPL1KUB3LIG1MAP2K6MAPK12MRE11AN4BP2NTHL1PCBP4PMS2L4PMS2L9PNKPPPP1R15APRKDCRAD17RAD21RAD23ARAD51RAD51L1RAD51L3RAD52RAD54LRAD9AREV1LTP53TREX1TREX2UNGUNG2XRCC2XRCC3XRCC4CCNHDDIT3GADD45ALIG3PMS1

Paper: PMC2838822
